Paper: PMC7979776
Gene lists read by software from the paper's tables and supplementary files (Rummagene). Names were converted to human gene symbols, whatever the organism studied; row order is not kept.

Column: 42003_2021_1864_MOESM9_ESM.xlsx-Fig_6a-Gene_Name; 42003_2021_1864_MOESM10_ESM.xlsx-Fig_6b-Gene_Name
Caption: Previous studies suggested that LDB3 can act as a signaling scaffold to regulate protein function14,1**6**  Supplementary Data 6
Genes (199): ABL1 ACTB AKT1S1 AR ARAF ARID1A ATG3 ATG7 ATM ATR AURKB AXL BABAM1 BAD BAK1 BAX BCL2L1 BCL2L11 BECN1 BID BIRC3 BRAF BRD4 CASP3 CASP7 CAV1 CCNB1 CCND1 CD274 CD4 CDC25C CDH1 CDH2 CDH3 CDK1 CDKN1A CDKN1B CDKN2A CHEK1 CHEK2 CLDN7 COG3 COL6A1 COX4I1 CREB1 CTNNB1 DUSP4 EEF2 EEF2K EGFR EIF4E EIF4EBP1 EIF4G1 ELK1 ERBB2 ERBB3 ERCC4 ERCC5 ESR1 ETS1 FASN FN1 FOXM1 FOXO3 G6PD GAB2 GATA6 GCLM GJA1 GLS GLUD1 GYS1 GZMB H2BC3 H3-4 H3C1 HES1 HK2 HSBP1 HSPA1A IGF1R IGFBP2 INPP4B INSR IRF1 IRS1 JAG1 JAK2 JUN KAT2A KDR KIT LCK LDHA LRP6 MAP2K1 MAPK8 MAPK9 MCL1 MDM2 MET MIF MKNK1 MMP2 MS4A1 MSH2 MSH6 MSI2 MTOR MYC MYH11 MYH9 NAPSA NDRG1 NF2 NKX2-1 NOTCH1 NOTCH3 NRG1 PAICS PAK1 PAK4 PARK7 PARP1 PDCD4 PDPK1 PEA15 PGR PIK3CA PIK3R1 PKM PKMYT1 PLCG2 PLK1 PMS2 POU5F1 PREX1 PRKAA2 PRKAR1A PRKCA PRKCD PTEN PTGS2 PTK2 PTPN11 PXN RAB25 RAD50 RAD51 RAF1 RB1 RBBP8 RBM15 RELA RICTOR RPA2 RPS6 RPS6KB1 RPTOR SDHA SHC1 SLC16A3 SLC1A5 SLFN11 SMAD1 SMAD3 SOD2 SOX2 SRC STAT3 STAT5A STING1 STMN1 TFAM TFRC TIGAR TNFRSF4 TP53 TP53BP1 TRIM25 TSC1 TSC2 TUFM TYRO3 UBAC1 ULK1 VASP VTCN1 WEE1 WIPI1 WIPI2 WWTR1 XBP1 XRCC1 YAP1 YBX1 YWHAB YWHAZ ZAP70
